Paper: PMC8709859
Gene lists read by software from the paper's tables and supplementary files (Rummagene). Names were converted to human gene symbols, whatever the organism studied; row order is not kept.

Column: 41598_2021_3993_MOESM6_ESM.txt--Unnamed_6
Caption: others showed increased expression. The complete lists of DEGs are shown in Supplementary Tables S2–**S5**  Supplementary Table 5
Genes (120): ABCA6, ACSM3, ADM, AICDA, AK4, ANKRD29, ANXA1, APELA, APP, ARHGAP6, ASB2, BCR, BEND4, BEND5, BEX3, BHLHE22, BHLHE41, CADM1, CALHM6, CD28, CD96, CLEC2B, CLEC2D, CNKSR2, CNKSR3, COL5A1, CPNE5, CPXM1, CRIM1, CSF2RB, CSRP2, CTH, CXCL8, CXCR4, CYP1B1, CYS1, DCBLD1, DDX3Y, DDX60L, DEPDC7, DNASE1L3, DSG2, EIF1AY, EIF5A, EPDR1, EPHB1, ERAP2, ERICH5, F13A1, FAM107B, FCER2, FHL1, FOXP1, GLT1D1, GNG11, GPC4, GPR171, HLA-DQA1, HOOK1, IGK, IL40, INHBE, KDM5D, KIF21A, KLF9, LGALS3BP, LRRC1, MACROD2, MAFF, MCTP2, MID1IP1, NEFH, NETO1, NEXN, NFIL3, NRIP1, NT5E, NUDT7, OCLN, PER3, PFN2, PLA1A, PLS3, PSAT1, PTGER4, PTGR1, PTPRK, RASSF6, RBPMS, RETREG1, RHPN2, RPS4Y1, RUBCNL, SASH1, SATB1, SEL1L3, SEPTIN10, SERPINB1, SLC25A24, SLC7A7, SORT1, SOX4, SPAG4, SPRED2, STARD13, SUCNR1, TCL1A, TGFB1I1, TGFBR3, TMPRSS3, TMT1A, TPBG, TRIM71, TRIQK, TUBB2A, UCHL1, USP9Y, WFDC2, ZBED2, ZBTB10

Column: 41598_2021_3993_MOESM3_ESM.txt--Unnamed_6
Caption: others showed increased expression. The complete lists of DEGs are shown in Supplementary Tables **S2**  Supplementary Table 2
Genes (215): ABI3BP, ACKR3, ACVR1C, ADM, ADORA3, ADSS1, AIF1, AKR1C3, ALOX5AP, ANGPT2, ANGPTL4, APOLD1, AQP1, AQP4, ARHGAP9, ATF3, BAG3, BCL6, BDNF, C1QB, C1QC, C1R, C1S, C1orf162, C3, C3AR1, CA12, CARD16, CARD8, CASP1, CCK, CCR1, CD14, CD163, CD300A, CD44, CD53, CD86, CD93, CDKN1A, CFH, CH25H, CHI3L1, CLEC2B, CLIC6, CPVL, CRTAC1, CRYAB, CTSS, CX3CR1, CYBA, DEPP1, DHRS3, DOCK2, DOCK7, DSE, DTX3L, DUSP1, ECHDC3, EFEMP1, EMP1, F13A1, FAS, FCER1G, FCGBP, FCGR3B, FGF2, FGL2, FKBP5, FLT1, FOS, FYB1, GADD45B, GADD45G, GALNT15, GBGT1, GBP2, GFAP, GMNN, GPNMB, GPR160, GPR34, GPR6, GPX3, GRP, H2AC6, H2BC12L, H2BC21, H2BC5, HACD4, HAMP, HCK, HCLS1, HCST, HILPDA, HLA-DMA, HLA-DPA1, HLA-DPB1, HLA-DRA, HLA-DRB4, HMGB2, HMOX1, HSPA6, HVCN1, IER3, IFITM1, IFITM2, IFITM3, IGFBP7, IL10RA, IL1R1, IMPA2, ITGAM, ITGB2, ITGB4, ITPKB, KDM3A, LAPTM5, LAT2, LPAR5, LPCAT2, LRP10, LY86, LYVE1, MCL1, MGST1, MSN, MT1M, MT1X, MT2A, MTHFD2, MYO1F, MYOF, NAMPT, NCKAP1L, NEUROD6, NFKBIA, NIBAN1, NNAT, NPC2, NPL, NPY, NQO1, NUPR1, OBSL1, OPALIN, PDK4, PENK, PERP, PEX6, PIGL, PIK3AP1, PIR, PLAUR, PLBD1, PLIN2, PLP2, PLSCR1, PNP, PRLR, PVALB, RAB20, RAC2, RGS1, RHBDF2, RSKR, S100A11, S100A8, S1PR3, SAMD5, SELL, SERP1, SERPINA1, SERPINA3, SFRP1, SIGLEC10, SLC11A1, SLC16A6, SLC2A12, SLC2A5, SLC38A5, SLC44A3, SLCO1A2, SMIM43, SPP1, SPPL2A, SRGN, SRPX, SST, SSTR1, STC1, STOM, TAC1, TBX3, TET1, TGFBI, TGFBR2, TGM2, TIMP1, TLR2, TMED4, TMEM176A, TMEM176B, TNFAIP3, TNFRSF1B, TRIM22, TUBB6, TXNIP, VAMP8, VEGFA, VGF, YBX3, ZFP36, ZFP36L2, ZNF395

Column: 41598_2021_3993_MOESM5_ESM.txt--Unnamed_6
Caption: Supplementary Table 4
Genes (231): ABI3BP, ACKR3, ADAP2, ADM, ADORA3, ADSS1, AIF1, AKR1C1, AKR1C2, AKR1C3, ALOX5AP, ANGPT2, ANGPTL4, APBB1IP, APOLD1, AQP1, AQP4, ATF3, ATP6V0E1, B3GNT5, BAG3, BCL6, BLNK, C1QB, C1QC, C1R, C1S, C1orf162, C3, C3AR1, CA12, CARD16, CARD8, CASP1, CCR1, CD14, CD163, CD300A, CD44, CD53, CD86, CD93, CD99, CDK5RAP2, CDKN1A, CFH, CH25H, CHD2, CHI3L1, CLEC2B, CPVL, CRYAB, CSF2RB, CTSS, CYBA, DDX3Y, DEPP1, DHRS3, DOCK2, DSE, DTX3L, DUSP1, EFEMP1, EGR3, EIF1AY, ELAVL1, EMP1, ENTREP1, EPHA5, EVI2B, F13A1, FAS, FCER1G, FCGBP, FCGR3B, FGF2, FGL2, FKBP5, FOLR1, FOS, GADD45B, GADD45G, GALNT15, GBP2, GFAP, GMNN, GMPR, GNG5, GPNMB, GPR160, GPR34, GPX3, H2AC6, H2BC12L, H2BC21, H2BC5, HACD4, HAMP, HCK, HCLS1, HCST, HILPDA, HLA-DMA, HLA-DPA1, HLA-DPB1, HLA-DRA, HLA-DRB4, HMGB2, HMOX1, HPCA, HSPA6, HVCN1, IFI16, IFITM1, IFITM2, IFITM3, IGFBP7, IL10RA, IL1R1, IMPA2, IRAG1, ITGAM, ITGB2, ITGB4, KDM5D, KISS1R, LAPTM5, LAT2, LPAR5, LPCAT2, LRP10, LRP2BP, LST1, LY86, LYVE1, LZTS1, MARCHF3, MCL1, MGP, MGST1, MS4A7, MT1M, MT1X, MTHFD2, MYOF, NAMPT, NFKBIA, NIBAN1, NLGN4Y, NNAT, NPC2, NPL, NQO1, NUPR1, OBSL1, OPALIN, PAWR, PDK4, PEX6, PIGL, PIK3AP1, PIR, PLAUR, PLBD1, PLIN2, PLOD2, PLP2, PLPP3, PLSCR1, PNP, PRKACB, PRLR, PSMB8, RAB20, RAC2, RGS1, RHBDF2, RPS4Y1, RSKR, S100A10, S100A11, S100A8, S1PR3, SAMD5, SELL, SERP1, SERPINA1, SERPINA3, SIGLEC10, SLC10A4, SLC11A1, SLC16A6, SLC2A12, SLC38A5, SLC44A3, SLCO1A2, SPARC, SPP1, SPPL2A, SRGN, SRPX, STAB1, STC1, STOM, TGFBI, TGFBR1, TGM2, TIMP1, TLR2, TMED4, TMEM176A, TMEM176B, TNFAIP3, TNFRSF1B, TOB1, TRIM22, TTR, TUBB6, TXNIP, UCP2, USP9Y, VAMP8, VEGFA, VIM, VSIR, XPO1, YAP1, YBX3, ZFP36, ZFP36L2, ZNF83

Column: 41598_2021_3993_MOESM4_ESM.txt--Unnamed_6
Caption: Supplementary Table 3
Genes (251): ABI3BP, ACKR3, ADAP2, ADGRD1, ADM, ADORA3, ADSS1, AIF1, AKR1C3, ALOX5AP, ANGPT2, ANGPTL4, APBB1IP, APOLD1, AQP1, AQP4, ASPH, ATP6V0E1, B3GNT5, BAG3, BCL6, BDH2, BLNK, BMPR1B, C1QB, C1QC, C1R, C1S, C1orf162, C3, C3AR1, CA12, CARD16, CARD8, CASP1, CASP7, CAT, CCR1, CD14, CD163, CD300A, CD44, CD53, CD58, CD86, CD93, CD99, CDK5RAP2, CDKN1A, CFH, CH25H, CHD2, CHI3L1, CLEC7A, CNN3, CPVL, CRYAB, CSF2RB, CTSS, CXCL12, CYBA, CYP4V2, DHRS3, DOCK2, DOCK7, DRAM2, DSE, DTX3L, DUSP1, DUSP4, EFEMP1, EGLN3, EGR2, EGR4, ELAVL1, EVI2B, F13A1, FAS, FCER1G, FCGBP, FCGR3B, FERMT2, FGF2, FGL2, FKBP5, FOLR1, FOS, FYB1, GADD45B, GALNT15, GFAP, GJB6, GMNN, GMPR, GNAI3, GNG5, GPNMB, GPR34, GPR6, GPX3, GRAMD2B, H2AC6, H2BC12L, H2BC21, H2BC5, HACD4, HAMP, HCK, HCLS1, HCST, HEPH, HILPDA, HLA-DMA, HLA-DPA1, HLA-DPB1, HLA-DRA, HLA-DRB4, HMGB2, HMOX1, HSPA6, HVCN1, ID4, IFI16, IFITM2, IFITM3, IGFBP7, IL10RA, IL17RB, IL1R1, IMPA2, IRAG1, ITGAM, ITGB2, ITGB4, ITPKB, KDM3A, KISS1R, LAPTM5, LAT2, LIX1, LPAR5, LPCAT2, LRP10, LST1, LY86, LYVE1, MAOB, MARCHF4, MCL1, MERTK, MGST1, MICA, MSN, MT1M, MT1X, MT2A, MTHFD2, MYOF, NAMPT, NEUROD6, NFKBIA, NIBAN1, NPC2, NPL, NQO1, NRAS, NTSR2, NUPR1, OBSL1, OGFRL1, OPALIN, PALLD, PARP9, PDK4, PEX6, PIGL, PIK3AP1, PIR, PLAUR, PLBD1, PLIN2, PLP2, PLSCR1, PNP, PON2, PPP1R3C, PRLR, RAB20, RAC2, RGS1, RHBDF2, RHOBTB3, RHPN2, RSKR, S100A10, S100A11, S100A8, S1PR3, SAMD5, SDC2, SELL, SERP1, SERPINA1, SERPINA3, SH3BGR, SIGLEC10, SLC11A1, SLC2A12, SLC38A5, SLC44A3, SLC7A11, SLCO1A2, SOX2, SP110, SPP1, SPPL2A, SRGN, SRPX, STC1, STOM, STON2, TET1, TGFBI, TGFBR1, TIMP1, TLR2, TMED4, TMEM176A, TMEM176B, TMEM235, TNFAIP3, TNFRSF1B, TNFSF13, TPP1, TRIM22, TTR, TUBB6, TXNIP, UCP2, UNG, VAMP8, VEGFA, VIM, VIT, VSIR, YAP1, YBX3, ZC3HAV1, ZFP36, ZFP36L2, ZNF83
